Paper: PMC8997611
Gene lists read by software from the paper's tables and supplementary files (Rummagene). Names were converted to human gene symbols, whatever the organism studied; row order is not kept.

Column: cells-11-01116.nxml--Gene_Symbol
Caption: found under the criteria of p-value < 0.05. The upstream regulators are shown in **Table 2**  Upstream regulator analysis of differentially expressed autophagy-related genes (DEARGs) in vitiligo lesionsERK1/2TP63TGFB1PGRNFKBIAA2MATF3TP73SIRT1AKT1HRASTCF4Pkc(s)CREB1FSHSYVN1ESR2GLI1IL6P38 MAPKTGM2STAT1Growth hormoneAHRTgf betaIL1CEBPBIL13CGLEPIGF1
Genes (39): ATG2A ATG4C BAG3 BNIP3 CALCOCO2 CAPN2 CAPNS1 CASP4 CX3CL1 DAPK1 DAPK2 DLC1 EEF2K EIF2AK3 FOS FOXO1 FOXO3 GABARAPL1 GABARAPL2 GRID1 HSPA5 ITGA3 ITGA6 ITGB1 ITGB4 MAPK8IP1 NRG1 NRG2 PEX3 PPP1R15A RAB11A RGS19 RPTOR SERPINA1 SPHK1 TBK1 TNFSF10 TP53INP2 TP73

Column: cells-11-01116.nxml--Upstream_Regulator
Genes (26): A2M AHR AKT1 ATF3 BRD2 CEBPB CREB1 CTSG ESR2 GLI1 HRAS IGF1 IL13 IL1A IL6 LEP NFKBIA PGR SIRT1 STAT1 SYVN1 TCF4 TGFB1 TGM2 TP63 TP73
